Paper: PMC12036611
Source: Rummagene, which extracts columns of genes from supplementary tables. Genes are given as human symbols even where the study used another organism, and not in the table's order.

Column: dddt-19-3193.nxml-Table_3-Unnamed_0
Genes (5): CYP1A1, CYP1A2, CYP2A6, CYP3A4, CYP3A5
